Source: Rummagene, which extracts columns of genes from supplementary tables. Genes are given as human symbols even where the study used another organism, and not in the table's order.

Genes (33): DNASE1L1, FCSK, LGALS3BP, CD59, CD38, RAB20, UBAC1, CTSW, PUM1, BOD1, SLC16A9, UMOD, ZFP36L2, PDE7A, C4BPA, E2F3, KNG1, ACSS2, GIPC2, XIRP2, GTPBP6, NCOA4, ALDH5A1, EIF2AK4, BICRAL, CXCL8, GLDC, CCDC86, RNF41, APOD, IL2RG, AMBP, POLR3F
Column: media-1.docx-1-Gene_Symbol

Paper: PMC10871275
